Paper: PMC5765200
Gene lists read by software from the paper's tables and supplementary files (Rummagene). Names were converted to human gene symbols, whatever the organism studied; row order is not kept.

Column: 18_2017_Article_2626.nxml--mRNA_targets_of_miRNA
Caption: profiling of miRNAs has demonstrated that miRNAs are frequently coexpressed with their host genes [7**6**]  LncRNA encoding miRNARUNX1CALN1c-Cbl and Cbl-bRBCDH13Igf1rTGFBIHER2
Genes (6): CDH13, CALN1, RB1, RUNX1, ERBB2, TGFBI
